Paper: PMC5078040
Gene lists read by software from the paper's tables and supplementary files (Rummagene). Names were converted to human gene symbols, whatever the organism studied; row order is not kept.

Column: oncotarget-07-32641-s002.xlsx-Sheet_1-Screening_concentration
Caption: and mutants of PI3K and PI4K at a concentration of 1mM. (Figure 1D and **Supplementary Table S1**)
Genes (351): HUNK, EPHB4, CDK3, PRKD2, PLK2, KIT, TAOK1, PKN2, EPHA8, SIK2, SBK1, CLK1, PI4KB, MAP4K4, ABL2, FGR, AURKA, MKNK2, WNK3, MAP2K4, ACVR1, AURKB, CDK17, STK35, PRKG1, IKBKB, PIK3C2G, EIF2AK1, SNRK, EPHA7, SIK3, AKT3, PAK1, SRPK2, ITK, NEK7, EPHB1, STK24, MERTK, PAK4, RAF1, AKT2, FGFR4, MYLK2, CSNK1G1, BRAF, FYN, TGFBR1, NEK2, CSNK1E, MAPK10, DAPK1, NEK1, EGFR, MAP4K1, MAPKAPK5, CDK11A, SLK, PKN1, CLK4, IRAK4, PIK3C2B, CDKL5, CDK15, PRKCI, FLT1, LIMK1, IRAK1, TNIK, CDK7, AAK1, TRPM6, STK36, MAPK15, HASPIN, EPHA6, CDK14, CAMK2A, PTK6, CDC42BPG, FLT4, DDR2, FER, VRK2, BTK, PLK4, CAMK1D, CHEK1, FRK, SRPK3, PRKD3, BRSK1, SGK3, LCK, LATS1, PKMYT1, CDK13, PIM3, STK16, CDC42BPA, DCLK1, MAP3K2, STK32A, ERBB2, TBK1, KDR, STK10, MAPK3, CSF1R, PDGFRA, WEE1, FES, MYLK4, CSNK1G3, SGK2, PIM2, LATS2, MYLK, GSK3B, STK25, NEK9, TYRO3, PIK3CD, MYO3A, TEK, TLK2, MELK, GSK3A, CAMKK1, CHEK2, COQ8B, CSNK2A2, ACVRL1, EPHB2, CILK1, CLK3, DCLK3, CAMKK2, TLK1, TIE1, STK3, CAMK4, MAP2K6, RIPK2, FGFR1, TAOK3, GRK7, CSK, PTK2B, NEK4, STK38L, IRAK3, PRKCQ, ULK1, RPS6KB1, PAK5, ULK3, STK17A, SRC, CSNK1A1L, PLK3, BUB1, PRKCH, HCK, EPHA4, MAP3K6, CDK5, SRMS, MKNK1, MAP2K1, TESK1, MAP3K4, AURKC, MAPK7, CAMK2B, MAP3K19, AXL, CSNK1D, MAP3K9, MAP2K5, MAP2K7, PIP4K2C, PHKG1, BMPR1B, PRKX, CAMK1, MAP3K20, CSNK1G2, STK32B, ALK, CAMK2G, TGFBR2, PRKD1, ANKK1, ROCK1, HIPK1, EPHA5, PIK3CB, PRKCE, PHKG2, MAP3K15, EPHA1, SRPK1, BMPR1A, WEE2, FLT3, NUAK2, CDK8, ERBB3, SYK, PIK3CG, STK17B, HIPK3, STK11, MAP2K2, STK26, RIOK3, TNK1, TEC, CAMK1G, CDK18, MUSK, TNK2, MAP2K3, BRSK2, CSNK1A1, CDC42BPB, MAK, MAP3K13, PIP5K1C, MET, PRKCD, NTRK3, ACVR1B, PRKG2, NEK6, MYO3B, RIOK2, EPHA2, MAPK8, STK32C, CLK2, NEK3, STK39, PIK3CA, MARK4, PIP4K2B, DMPK, PDGFRB, LYN, ULK2, MAPK1, CDK11B, HIPK2, INSR, STK33, MARK3, CAMK2D, EPHB3, CSNK2A1, ZAP70, DAPK3, CASK, MAP4K2, NTRK1, TSSK1B, DAPK2, CHUK, ROCK2, RIPK4, MAPKAPK2, TNNI3K, CDKL2, PLK1, MAP3K1, MST1, MATK, RET, SGK1, GRK4, EIF2AK2, ACVR2A, MINK1, MAP3K5, DSTYK, RIPK1, NEK10, PIM1, HIPK4, NTRK2, INSRR, RIOK1, EPHA3, CDK16, LRRK2, NUAK1, OSR1, CDKL3, MAPK9, TTK, CDK2, NLK, BLK, MST1R, BMX, NEK11, PDPK1, PIP5K1A, MAP3K10, MAP3K3, MARK2, DCLK2, PAK3, MAST1, PAK2, ACVR2B, CIT, NIM1K, IKBKE, IGF1R, DDR1, GRK1, FGFR2, DYRK2, PAK6, EPHB6, MAP3K11, BMPR2, COQ8A, ERN1, MAP4K5, ERBB4, GAK, LTK, MARK1, MAP4K3, TXK, AKT1, BMP2K, LIMK2, DYRK1B, WNK1, CDK9, FGFR3, PTK2, TAOK2, NEK5, CDKL1, MTOR, ROS1, DYRK1A
